Paper: PMC13683301
Source: Rummagene, which extracts columns of genes from supplementary tables. Genes are given as human symbols even where the study used another organism, and not in the table's order.

Column: v1.xml-Table_1-Gene
Genes (8): SHANK3 NLGN3 UBE3A NRXN1 CNTNAP2 MECP2 ANK3 FMR1

Column: v1.xml-Table_4-Autism-related_gene
Genes (5): MECP2 KMT2C FMR1 SHANK2 UBE3A
